Source: Rummagene, which extracts columns of genes from supplementary tables. Genes are given as human symbols even where the study used another organism, and not in the table's order.

Genes (10): ATP5PF, F10, F11, F12, F2, F3, F5, F7, F8, F9
Column: NIHMS604952-supplement.docx-0-Run; NIHMS604952-supplement.docx-1-Run
Caption: The measured values for all the responses in PB design are summarized in **supplementary material Table S1**

Paper: PMC4354943
